Paper: PMC12222028
Source: Rummagene, which extracts columns of genes from supplementary tables. Genes are given as human symbols even where the study used another organism, and not in the table's order.

Column: 41586_2025_9059_MOESM6_ESM.xlsx-Fig_1c-Unnamed_2
Genes (66): ACTR2, ACTR3, AP1B1, AP1G1, AP1G2, AP1M1, AP1S1, AP1S2, AP1S3, ARPC1B, ARPC2, ARPC3, ARPC4, ARPC5, ATP6AP1, ATP6V0A1, ATP6V0A2, ATP6V0A4, ATP6V0C, ATP6V0D1, ATP6V1A, ATP6V1B2, ATP6V1C1, ATP6V1D, ATP6V1E1, ATP6V1F, ATP6V1G1, ATP6V1H, BLOC1S1, BLOC1S2, BORCS5, BORCS6, BORCS7, BORCS8, CCDC22, CCDC93, CHMP1A, CHMP1B, CHMP2A, CHMP2B, CHMP3, CHMP4B, CHMP5, CHMP6, COMMD4, COMMD7, IST1, KXD1, SNAPIN, STX16, STX6, VAMP3, VAMP4, VAMP8, VPS26A, VPS26B, VPS29, VPS35, VPS35L, VPS4A, VPS4B, VTI1A, VTI1B, WASHC2C, WASHC4, WASHC5

Column: 41586_2025_9059_MOESM10_ESM.xlsx-Extended_Data_Fig_1e-Unnamed_4
Genes (407): ABCB1, ABI1, ACTB, ACTR2, ACTR3, ACTR3B, AGTRAP, ALB, ANKFY1, ANKH, ANKRD27, ANPEP, ANXA1, ANXA2, AP1AR, AP1B1, AP1G1, AP1M1, AP1S1, AP1S3, AP2A1, AP2B1, AP2M1, AP3B1, AP3D1, AP3M1, AP3S1, APBB1, APOA1, APP, ARF6, ARFGAP1, ARL8A, ARL8B, ARPC2, ARPC3, ARPC5, ARPC5L, ASAH1, ASPH, ATE1, ATP11B, ATP11C, ATP1A1, ATP1B3, ATP2A2, ATP6AP1, ATP6V0A1, ATP6V0A2, ATP6V0A4, ATP6V0C, ATP6V0D1, ATP6V0D2, ATP6V1A, ATP6V1B2, ATP6V1C1, ATP6V1D, ATP6V1E1, ATP6V1F, ATP6V1G1, ATP6V1G2, ATP6V1H, ATP7A, ATP9A, BAG2, BECN1, BET1, BLOC1S1, BLOC1S2, BLOC1S4, BLOC1S5, BORCS5, BORCS6, BORCS7, BORCS8, BSG, BST2, BTF3, CALR, CANX, CAPZA1, CAPZB, CCDC22, CCDC93, CD320, CD44, CD63, CD81, CHML, CHMP1A, CHMP1B, CHMP2A, CHMP2B, CHMP3, CHMP4B, CHMP5, CLCN3, CLINT1, CLTA, CLTC, CLTCL1, COLEC12, COMMD1, COMMD10, COMMD2, COMMD3, COMMD4, COMMD5, COMMD6, COMMD7, COMMD8, COMMD9, CPD, CSPG4, CTSB, CTSC, CTSD, CXADR, DAGLB, DDOST, DNAJB6, DNAJC13, DNAJC5, DNM2, DNM3, DOCK7, DTNBP1, ECE1, EEA1, EEF1A1, EGFR, EHD1, EHD3, EHD4, EPB41L3, EPHA2, EXOC1, EXOC3, FAM234B, FCGRT, FKBP15, FLOT1, FLOT2, FRYL, GAK, GAPDH, GDI1, GDI2, GGA2, GNAI2, GNAI3, GNAS, GNB1, GNB2, GOSR1, GOT1, GPRC5C, GRB2, GRIPAP1, HGS, HMOX2, HPS3, HPS5, HPS6, HSP90AB1, HSP90B1, HSPA1A, HSPA5, HSPA8, HYOU1, IFITM3, IGF2R, INF2, IST1, ITFG1, ITGA3, ITGA5, ITGAV, ITGB1, ITIH3, KIDINS220, KIF16B, KXD1, LAMP1, LAMP2, LAMTOR1, LAMTOR2, LAMTOR3, LAMTOR5, LDLR, LGALS3, LGALS3BP, LGALS8, LIPA, LMAN2, LNPEP, LRP1, LRRC59, M6PR, MFGE8, MICALL1, MRC2, MSN, MVB12B, MYADM, MYH9, MYO5A, NAGA, NAPA, NAPB, NAPG, NCSTN, NPC1, NPTN, NSF, NT5E, P4HB, PACC1, PDCD6IP, PDIA3, PDIA6, PI4K2A, PIK3C3, PIK3R4, PIP4K2A, PLXNA1, PLXNA2, PODXL, POR, PPIB, PPP1CA, PPT1, PRDX1, PRKAA1, PSAP, PTPN23, RAB10, RAB11A, RAB11B, RAB11FIP1, RAB11FIP2, RAB11FIP5, RAB14, RAB18, RAB1A, RAB1B, RAB21, RAB2A, RAB4A, RAB4B, RAB5A, RAB5B, RAB5C, RAB6A, RAB7A, RAB8A, RABEP1, RABEP2, RABGEF1, RABGGTB, RAC1, RAP1A, RAP1B, RBSN, REEP5, RPL12, RPL7, RPLP0, RPN1, RPN2, RPS14, RTN4, RUFY1, SCAMP1, SCAMP2, SCAMP3, SCAMP4, SCARB2, SCFD1, SCPEP1, SDCBP, SEC22B, SEC61A1, SEMA4C, SERBP1, SEZ6L2, SH3KBP1, SIDT2, SLC12A3, SLC12A4, SLC12A6, SLC16A1, SLC1A1, SLC1A3, SLC1A5, SLC27A2, SLC2A1, SLC31A1, SLC35F2, SLC39A4, SLC3A2, SLC7A1, SLC9A6, SNAP23, SNAPIN, SNX1, SNX12, SNX2, SNX27, SNX3, SNX30, SNX4, SNX5, SNX6, SNX8, SORL1, SORT1, SPAG9, SPG21, SRC, SRPRB, STAM, STAM2, STEAP3, STRN, STX10, STX12, STX16, STX4, STX5, STX6, STX7, STX8, STXBP6, SURF4, SYNGR2, SYNRG, SYPL1, TAX1BP1, TBC1D5, TCIRG1, TFRC, TGFBRAP1, TGOLN2, TM9SF2, TM9SF3, TMED10, TMEM59, TMEM63A, TMEM63B, TMEM9, TMEM98, TMEM9B, TNFRSF10B, TPD52L2, TRIM14, TSG101, TUBA1B, TUBB, UBB, USP8, VAMP2, VAMP3, VAMP4, VAMP7, VAMP8, VAPB, VIM, VPS11, VPS13C, VPS16, VPS18, VPS25, VPS26A, VPS26B, VPS28, VPS29, VPS33A, VPS33B, VPS35, VPS35L, VPS37A, VPS37B, VPS37C, VPS39, VPS41, VPS45, VPS4A, VPS8, VTA1, VTI1A, VTI1B, WASHC1, WASHC2A, WASHC2C, WASHC3, WASHC4, WASHC5, WASL, WDFY1, WDR7, YIPF6, YWHAB, YWHAG, YWHAQ, YWHAZ, ZFYVE16
